Paper: PMC4298956
Gene lists read by software from the paper's tables and supplementary files (Rummagene). Names were converted to human gene symbols, whatever the organism studied; row order is not kept.

Column: 12864_2014_6897_MOESM3_ESM.xlsx-Table_S5-Unnamed_1
Caption: number of genes detected by RNA-seq was comparable between FF and FFPE (Additional file **3**)  Additional file 3: Supplemental Tables. (XLSX 973 KB)
Genes (419): A2M, ABCA1, ABCC1, ACTB, ADGRF5, ADGRL4, AKAP7, AKT2, ALDOA, ANGPT2, ANGPTL4, ANKRD36, ANLN, ANXA2, AP4B1, APBB1IP, APLNR, APOLD1, AQP1, AQP4, AR, ARG2, ARL4D, ARSD, ASB2, ASPM, ASPN, ATAD2, ATP5MC3, AXL, BARD1, BAX, BCAP31, BCKDHB, BCL2, BCL2L12, BHMT, BIRC2, BIRC5, BLMH, BNC2, BNIP3, BRCA2, BSG, C4BPA, CA12, CA9, CALR, CARD8, CAV1, CAV2, CCL11, CCL2, CCL4, CCL5, CCNB1, CCND1, CCNE2, CD274, CD276, CD34, CD40, CD44, CD53, CD82, CD83, CDC25A, CDC42, CDC7, CDCP1, CDH1, CDH11, CDH3, CDH6, CDK1, CDK2, CDK8, CDKN1B, CDKN2A, CEACAM6, CEP55, CHL1, CITED2, CITED4, CLDN1, CLDN18, CLU, CMKLR2, CNTN6, COG8, COL14A1, COL5A2, COL6A2, COQ6, CRISPLD2, CRP, CRYL1, CSNK2A1, CSNK2A3, CSPG4, CTLA4, CTNNA1, CTNNA2, CTNNA3, CTNNB1, CTSD, CXCL1, CXCL10, CXCL11, CXCL12, CXCL6, CXCL8, CXCL9, CXCR3, CYP2J2, DCAF6, DCN, DGKB, DIABLO, DMBT1, DPYD, EBAG9, ECHS1, EDNRB, EDRF1, EGFR, EGLN1, EGLN2, EGLN3, EMCN, EMILIN3, ENG, ENO2, ENPP2, ENTPD1, EP300, EPAS1, EPCAM, EPO, ERAP1, ERAP2, ESPL1, EZH2, FAM81B, FAT1, FBLN1, FGD5, FGF2, FGFR1, FGFR4, FHIT, FHL1, FIGN, FLT1, FLT4, FNIP1, FOSL1, FOXO4, FRMD3, FRS2, FSCN1, FSCN2, FSCN3, FXYD1, FYN, FZD1, GALNT5, GAPDH, GAS2L1, GAS6, GCH1, GIPC2, GMNN, GPC6, GRIA1, GSK3B, GSN, GSTT2, GUCY1A2, GUCY1B1, GUSB, HGF, HIF1A, HIF1AN, HIF3A, HPRT1, HSD17B10, HSP90AA1, ICAM1, ICAM3, ICOS, ICOSLG, IFIT1, IFITM2, IFNG, IGF1R, IGF2BP3, IGFBP1, IGFBP2, IGFBP7, IL12RB2, IL13RA1, IL13RA2, IL6, IMP3, INSR, ITGA1, ITGA4, ITGA6, ITGA7, ITGB1, JUN, JUP, KDR, KHDRBS1, KIF23, KIF2A, KLK1, KLK6, KNG1, KRAS, KRT7, L1CAM, LDB2, LDHA, LIMCH1, LMO2, LOX, LPIN3, LRRC39, LUM, MACC1, MAFG, MAP7, MAPK1, MAPK14, MAPT, MCM2, MDM2, MED1, MELK, MGP, MIF, MKI67, MME, MMP2, MMP7, MMP9, MRPL22, MTCH2, MTOR, MUC1, MUC16, MXRA5, MYLIP, MYOCD, NAA10, NAPSA, NCAPG, NCAPG2, NME1, NOS2, NOTCH1, NOTCH3, NPEPPS, NPM3, NPR3, NRP1, NUDT6, ORM1, OSBPL1A, PALM2AKAP2, PALMD, PAPPA, PCDHA1, PCLAF, PCNA, PDCD1, PDCD1LG2, PDCD2, PDF, PDGFD, PDGFRA, PDGFRB, PDIA3, PECAM1, PELO, PGF, PIGF, PIGR, PIK3C2A, PIK3CA, PKM, PLAU, PLAUR, PLIN2, PLPP3, POLR2B, POSTN, POU5F1, POU5F1B, PPP1R12B, PRC1, PRDX2, PRKAA2, PRKCD, PRKG2, PRR15L, PRSS2, PSAT1, PSMB10, PSMB5, PSMB8, PSMB9, PSME1, PSME2, PTEN, PTGS2, PTH1R, PTPRC, PXK, PYCARD, RABEPK, RACGAP1, RANBP1, RB1, RBM33, RBP4, RELA, RELN, RETREG1, RFC4, RGS5, RPL13A, RPL27A, RPLP0, RPS6KB1, RRAGB, S100A8, SAT1, SAT2, SDHA, SELE, SERPINE1, SFTPB, SFXN4, SGK1, SHC1, SKP2, SLC16A1, SLC2A1, SLC4A3, SLC9A1, SLPI, SMAD3, SNRK, SOSTDC1, SPARCL1, SPP1, SPRY1, SPRY4, SUSD5, SYNPO, SYNPO2L, SYTL1, TAF1C, TAP1, TAP2, TAPBP, TCF4, TFPI2, TGFA, TGFBR2, TGFBR3, THBS2, TIMP1, TIMP2, TIMP3, TINAGL1, TMEM252, TMEM47, TMTC1, TNF, TNFAIP6, TNFRSF10B, TNFRSF10D, TNFRSF6B, TNFSF10, TNFSF11, TNNI3, TOP2A, TOX3, TP53, TP53AIP1, TPK1, TRAF2, TRIB2, TRIM38, TRIP11, TRIP6, TSC2, TSPAN7, TTK, TUBA4A, TUBA4B, TYMP, TYMS, TYROBP, USP6NL, VCAM1, VDR, VEGFA, VEGFB, VEGFC, VEGFD, VHL, VIM, VSIR, VTCN1
